Source: Rummagene, which extracts columns of genes from supplementary tables. Genes are given as human symbols even where the study used another organism, and not in the table's order.

Genes (10): CDC25B, HJURP, KIF1A, MLLT11, NUF2, RGS3, STMN1, TUBB2B, UBE2C, UBE2T
Column: 41419_2024_7142_MOESM2_ESM.docx-3-Supplementary_Table_4_Up-regulated_genes_in_NE-associated_samples_compared_to_controls

Genes (196): ACTG1, ACTN1, ACTN4, AGK, AIMP1, ALB, ALDH6A1, ALDOA, ALYREF, ANXA5, AP1B1, AP2A1, APEH, ARPC4, ATP1A1, ATP2B1, ATP5F1A, ATP5F1B, ATP5PD, ATP6V1B2, ATXN2L, BDH1, BPNT2, CAND1, CANX, CAPZA2, CCT4, CCT7, CCT8, CIRBP, CKAP4, CLTA, CLTC, COG4, COPB1, CSE1L, CSNK1A1, CTNNA1, DAP3, DARS1, DDB1, DDX3X, DDX6, DHX9, DSG1, DSP, EEF1A2, EEF2, EIF2A, EIF2B1, EIF2S1, EIF3B, EIF3E, EIF3I, EIF3K, EIF3L, EIF3M, EIF4G1, ENO1, EPCAM, EPRS1, ERLIN2, EXOC1, FAM3C, FARSB, FASN, FDFT1, FKBP4, FLNA, FLNB, FLOT1, FLOT2, FOLH1, FTH1, GAPDH, GGH, GOLM2, HADHA, HNRNPA2B1, HNRNPD, HNRNPM, HRNR, HSP90AA1, HSP90B1, HSPA5, HSPA8, HSPD1, IDH1, IGF2R, IMMT, JUP, KIF1A, KIF5B, KTN1, MAOA, MAP1B, MAP4, MME, MRPL43, MRPL44, MRPS26, MYH10, MYH9, MYO1D, MYO6, NAA10, NDUFB10, NDUFV1, NIPSNAP1, NQO1, NSF, NUCLEOLIN, OCIAD1, P4HB, PABPC1, PACSIN2, PCNP, PDIA4, PFN1, PHB1, PHB2, PKM, PRDX3, PRDX4, PSMB1, PSMB3, PSMC5, PSMC6, PSMD11, PSMD2, PSMD6, PSMD8, PYM1, RAB1B, RAB35, RAB5C, RACK1, RAN, RARS1, RBMX, RDH13, RFC5, RPA1, RPL12, RPL15, RPL6, RPS10, RPS13, RPS18, RPS9, RRBP1, RTCB, RUVBL2, S100A8, S100A9, SEC31A, SF3A1, SF3B1, SF3B3, SFXN3, SHMT2, SLC25A1, SLC25A24, SLC3A2, SNRNP200, SNRPB, SQOR, SRP14, SRP68, SRP72, SRPRB, SSB, ST3GAL1, STIM1, STX12, TLN1, TMEM214, TMEM43, TOM1, TOM1L2, TOR1AIP1, TPD52L2, TRIM21, TSLIG3B, TXNDC5, UQCRC1, UTRN, VAMP8, VCP, VPS28, VPS45, XRCC5, XRCC6, YARS1, YWHAE, YWHAQ
Column: 41419_2024_7142_MOESM2_ESM.docx-4-Supplementary_Table_5_Protein_combined_with_KIF1A

Genes (200): AARS1, ACAA1, ACAD9, ACAT1, ACTL6A, ACTR3, ADAM9, AIDA, AK1, ANP32E, APOOL, ARF6, ATP2A2, ATP5PB, ATP6V1A, ATP6V1G1, BAG2, BLOC1S1, BLVRB, BRI3BP, CAMLG, CBX1, CCDC134, CCT2, CDK2, CDK5RAP3, CHID1, CHP1, CIAO2B, CLTB, CNBP, CNOT10, CNOT8, COG2, COMMD9, COPA, COPB2, COPE, COPS4, COPS8, CSRP1, CST6, DARS1, DDRGK1, DDX1, DDX5, DOCK7, DRAP1, DRG1, ECHS1, EEF1G, EIF2S3, EPHX1, ETFA, ETFB, EXOC3, FABP5, FH, FLG2, FOLH1, G3BP1, G3BP2, GATC, GEMIN2, GNAI3, GPI, H2BC21, HADHB, HMGB2, HNRNPF, HSD17B10, HSP90AB1, HSPA1B, IARS1, ILF2, JPT2, KARS1, KHSRP, KPNB1, LARS1, LIMA1, MAIP1, MARCKSL1, MARS1, MDH2, MIMS2, MORF4L1, MRPL10, MRPL17, MRPL22, MRPL24, MRPL49, MRPL58, MRPS27, MRPS28, MRPS6, NAP1L4, NCBP2, NCKAP1, NDUFA6, NDUFA8, NDUFB6, NDUFS1, NDUFS3, NDUFS7, NONO, ORMDL3, PABPN1, PAFAH1B2, PBDC1, PDCD6IP, PEBP1, PEX11G, PEX19, PFN2, PHF5A, PHGDH, POLR2H, PPP2CA, PRDX1, PRDX5, PRPF6, PRPF8, PSMA1, PSMD10, PSMD12, PSMD7, PSMD9, PTGES2, PUF60, PYCR1, RAB7A, RALA, RBBP4, RBM14, RDX, REEP3, REEP6, RHOC, RPL11, RPL14, RPL29, RPL31, RPL36A, RPL5, RPLP0, RPN2, RPS19, RPS23, RTRAF, RUVBL1, SAMM50, SDSL, SEC11A, SEC16A, SEC22B, SELENBP1, SELENOS, SERBP1, SFPQ, SFT2D3, SKIC8, SLC25A11, SNRNP40, SNRPA, SNX5, SOD1, SOD2, STRAP, STX4, SYNGR2, SYNJ2BP, TAGLN2, TBC1D7, TCP1, TK2, TKFC, TMCO1, TMED3, TMEM126A, TMEM9, TMPO, TMT1A, TMX2, TPD52L1, TPI1, TRIR, TSN, TUBGCP2, UBE2L3, UBE2N, UFL1, UQCRC2, VMA22, VPS26C, VPS29, VTI1B, WBP2, ZFPL1, ZW10
Column: 41419_2024_7142_MOESM2_ESM.docx-4-Supplementary_Table_5_Protein_combined_with_KIF1A_1

Genes (194): ABCE1, ACADSB, ACADVL, AFG3L2, ANXA2, AP2S1, ARF5, ARMC10, ARPC2, ARPC3, ARPC5, ATP1B3, ATP5PF, ATXN2, AZGP1, BNIP1, BTF3, C18orf32, CAPRIN1, CBX3, CDC42, CDK1, CHCHD3, CISD1, CKB, CNOT1, COBLL1, COG1, COG6, COPG1, COX6B1, COX6C, COX7A2L, COXFA4, CSTA, CSTB, CSTF3, CUL5, CYB5R3, CYFIP2, DAD1, DARS2, DHODH, DHRS7B, DLAT, DSC1, DYNLL2, ECH1, EIF4E, ELAVL1, EMC1, ERGIC1, EXOC5, EZR, FARSA, FLG, FLNB, GALNT3, GGCT, GHDC, GNAS, GOLGA3, GSTK1, GTF2I, HDLBP, HIBADH, HMGA1, HNRNPH1, HSD17B8, HSPA9, IFT27, IFT74, IFT88, IMPDH2, KPNA2, LAMTOR3, LARP1, LIN7A, LRRN1, MANF, MAP2, MARK2, MCRIP1, MCRIP2, MIA3, MMGT1, MOGS, MRPL14, MRPS23, MRPS25, MRPS35, MTARC2, MTCH2, MTIF3, MYH14, MYL12B, MYL6, NAPA, NARS1, NCAM2, NCSTN, NDUFA2, NDUFA7, NDUFS5, NDUFV2, NELFB, NOMO2, NPM1, OGDH, OMA1, OXA1L, PAICS, PAK2, PAM16, PDCD10, PDHB, PEX11B, PEX16, PLEC, PLGRKT, PPIL1, PPP1CA, PPP1CB, PPP1CC, PPP3CA, PRR36, PSMA7, PSMB4, PSMB5, PSMC3, PSME3, PTBP1, PYCR3, RAB14, RAD50, RANGAP1, RBM3, RCC2, RMDN1, RNH1, RPL32, RPL35A, RPL36, RPS11, RPS12, RPS14, RPS16, RPS20, RPS21, RPS26, RPS27, RPS5, RPSA, SART3, SCYL1, SEL1L, SELENOT, SEPTIN11, SERF2, SERPINB3, SET, SF3A2, SLC25A5, SLC44A2, SMARCE1, SNRPD2, SORD, SPRR2D, SPTBN2, STBD1, STT3A, TBCA, TFG, TGM3, TIMM8B, TJP1, TMED10, TP53I11, TRMT112, TUBA1C, TUBB4A, TUBB4B, UBA1, UQCC2, UQCR10, VAC14, VAPB, VCL, VDAC3, VPS33A, VPS35, VPS53, VTA1, YWHAG
Column: 41419_2024_7142_MOESM2_ESM.docx-4-Supplementary_Table_5_Protein_combined_with_KIF1A_2

Genes (197): ACLY, ACTR2, AHCYL1, AIMP2, ALDH3A2, ANXA6, AP3M1, APEX1, APMAP, ARCN1, ARF3, ARF4, ARMC8, ARPC5L, ASNS, ATP5MK, ATP6V1C1, ATP6V1E1, ATXN10, BAG3, BAIAP2, BAIAP2L1, CAP1, CAPZA1, CARS1, CBR4, CCDC51, CDC23, CDC73, CFL1, CHLSN, CISD2, CNOT2, COA3, COG7, COG8, COPS6, COPS7A, COX20, COX4I1, CPT2, CS, CTNND1, CTSD, CYB5R1, CYCS, DCTN2, DDOST, DDX41, DNAJA3, DNM2, DYNC1LI1, EEF1E1, EIF2B2, EIF3F, EIF4A2, EIF4A3, EIF4E2, EIF5A, EMC7, ENTPD2, ERP29, ETF1, EWSR1, EXOC7, FAAH, FAM120A, FAM162A, FOCAD, FUBP1, GALNT7, GOLM1, GOSR1, GPD2, GSS, GUSB, HDAC1, HEXB, HIP1, HMGN1, HNRNPA1, HNRNPA3, HNRNPU, HSD17B4, HSPA14, HSPE1, IARS1, ICAM1, IKBIP, KHDRBS1, LARS1, LDHA, LDHB, LETM1, LNPK, LPCAT3, LRRC59, LTF, LYZ, MAGT1, MAPK1, MED24, MIEF1, MRE11, MRPS22, MRPS9, MTDH, MYO1B, MZT2B, NAGLU, NCBP2AS2, NDUFAF2, NDUFC2, NIPSNAP3A, NME1-NME2, NUMB, PDCD6, PFKP, PGAM1, PGK1, PHB2, PIGS, PIK3C2A, PIN4, POLR2E, PPIA, PPP6C, PRKDC, PRPF31, PSAT1, PSMA6, PSMC2, PSMD1, PYCR2, QSOX1, RAB10, RAB5B, RAB8A, RANBP9, RCN1, RDH11, RFC2, RFC4, RO60, RPL10A, RPL22L1, RPL23, RPL27, RPL3, RPL35, RPL37A, RPL4, RPL7, RPL7A, RPLP2, RPS2, RPS27A, RPS3A, RPS4X, RPS8, RPUSD3, S100A7, SACM1L, SEC11C, SEC13, SEC61B, SEPTIN9, SERPINB6, SF3B6, SGPL1, SHTN1, SIL1, SNAPIN, SNRPF, SNTB2, SRP54, SSR4, STAT1, STAU1, STUB1, SUN2, SYNCRIP, TALDO1, TKT, TMED4, TOLLIP, TOMM70, TPD52, TUFM, UPF1, USO1, VDAC2, VPS51, WDR82, XPO1, YBX3, YWHAZ
Column: 41419_2024_7142_MOESM2_ESM.docx-4-Supplementary_Table_5_Protein_combined_with_KIF1A_3

Genes (196): ABHD10, ADD1, AHCY, ANP32A, APOL2, ARFIP1, ARG1, ARID1A, ASAH1, ATP1B1, ATP6AP2, ATP6V0D1, BAG6, C1orf116, CAB39L, CALML5, CANT1, CARS2, CASP14, CLINT1, CNP, COG5, COMT, COPZ1, CPNE3, CPSF7, CRIP2, CSDE1, CSNK2A1, CTTN, CYB5A, DBT, DCAF7, DCD, DCTN1, DCTN3, DCUN1D5, DCXR, DDX17, DECR1, DECR2, DENR, DHRS7, DLST, DNAJB11, DNAJC19, ECI1, EDF1, EIF2S2, EIF3C, EIF6, ELOC, EMC3, EMD, ERCC1, EZR, FIBP, FKBP3, FUS, FUT8, GARS1, GBA1, GFPT1, GID8, GLB1, GMPPB, GPS1, GRHPR, GSTM3, GSTO1, H1-10, H4C1, HADH, HIBCH, HMGB1, HNRNPA0, HNRNPAB, HNRNPC, HSD17B4, ISOC2, ITGB1, LANCL1, LASP1, LCN1, MAVS, MCTS1, MCU, MDH1, MED27, METTL15, MGST1, MLEC, MPC2, MRPL1, MRPL50, MRPS2, MRRF, MTA2, MTARC1, MTCH1, MTPAP, MTX1, NAPG, NCBP1, NDUFAF4, NDUFB4, NDUFS8, NIT2, NPTN, NUDC, OLA1, OXCT1, PABPC4, PAIP1, PCBP1, PCNA, PDAP1, PDHA1, PDIA6, PIP, PKP1, PNPLA4, POLDIP2, PPA2, PPIB, PRDX6, PRKRA, PRMT1, PSMA2, PSMA3, PSMA4, PSMB7, PSME1, PTCD3, PTRH2, PURA, PYGB, RAB11A, RAB25, RPL10, RPL13, RPL17, RPL18, RPL23A, RPL24, RPL26, RPL28, RPL30, RPL38, RPL8, RPS25, RPS7, RSU1, SBSN, SCAMP1, SCAMP3, SCARB2, SCCPDH, SCO2, SEC31A, SEPTIN7, SERPINB12, SF3B5, SLC25A22, SNRPB2, SNRPD1, SNRPD3, SPCS2, SPINT2, SRP9, SSBP1, STEAP2, STOML2, STX5, TCEA1, TFRC, THEM6, TIMM13, TIMM44, TMED1, TPM2, TPT1, TRAPPC5, TSG101, TSLIG3A, TUBB, TUBB6, TUBGCP4, UFD1, UQCRFS1, VAMP7, VDAC1, VPS37B, YBX1, YWHAB, YWHAH
Column: 41419_2024_7142_MOESM2_ESM.docx-4-Supplementary_Table_5_Protein_combined_with_KIF1A_4

Genes (195): A2ML1, ABI1, ADA, AK4, ALCAM, ALDOC, AMZ2, ANK3, AP3D1, AP3S2, ARG2, ARHGDIA, ASCC1, ASS1, ATAD1, ATAD3A, ATL3, ATP5MF-PTCD1, BLMH, BLVRA, BUB3, BYSL, C17orf75, CACYBP, CCDC124, CCNC, CD2AP, CD9, CFAP20, CHERP, CHMP2A, CHMP4B, CHMP5, CLPB, CNDP2, COL1A2, COPS3, COX18, CPSF6, CUL1, CUL4B, DCP1A, DDX39B, DDX46, DENND10, DERPC, DLGAP4, DNAJA1, DNAJB1, DNAJC10, DNAJC3, DNAJC9, DYNC1LI2, ECI2, EDC4, EIF2B3, EIF2B4, EIF3D, EIF3J, EMC10, EMC8, EXOSC2, EXOSC4, FHIP2A, FKBP11, FUNDC2, GALNT2, GALNT4, GATAD2A, GDAP1, GLUD1, GM2A, GORASP2, GPN1, GRSF1, GRTP1, GTF2B, HAUS1, HAUS4, IDH3B, IDH3G, IFT56, IFT70A, INTS7, IRF2BPL, IST1, IVD, KDM1A, KPNA1, KPNA6, LACTB, LAMP1, LARP4, LARP4B, LMNA, LOC102724023, LSM12, LYPLAL1, MANEA, MARK2, MBOAT7, MCAT, ME2, MED16, MED4, MED8, MIF4GD, MMUT, MPG, MRPL38, MRPL39, MRPL46, MRPS31, MSN, MT-ND4, NACA, NAP1L1, NCEH1, NDUFAF3, NIBAN2, NIPSNAP2, NOB1, NSUN2, NUDT5, NUP210, OGT, PARVA, PDK3, PGM1, PIGT, PLAA, PLBD2, PLXDC2, POMGNT2, POU4F3, PPA1, PPIH, PPP1R10, PRPF40A, PSMB2, PSMC4, PSMD14, PSMD4, PTGR1, RAB21, RALGAPB, RBM17, RBM4B, RCC1, REPS1, RMND1, RP2, RPL19, RPS6, RRAGA, SAE1, SAMHD1, SARNP, SDHB, SEC23A, SEC23B, SF3B2, SH3GL1, SNU13, SNX6, SPTLC1, SRPRA, STK25, STK3, SUGP1, SURF4, TAF9B, TAMM41, TARDBP, TBCD, TFIP11, TIMMDC1, TMEM33, TMX1, TOM1L1, TOMM34, TRMT10C, TRUB1, TSFM, TTC19, TUBG1, TXLNA, UQCC1, USP39, WASHC5, WDR5, WIPF2, XPO7, YIF1B, ZC2HC1A
Column: 41419_2024_7142_MOESM2_ESM.docx-4-Supplementary_Table_5_Protein_combined_with_KIF1A_5

Genes (130): ACADS, AP1S1, APOL3, ARFIP2, ARL2, ARMCX3, ATP6V1D, BLOC1S4, BTF3L4, CAPNS1, CBR1, CCNK, CD63, CDC37, CERS2, CHCHD6, CHMP1B, CLPP, CMBL, COA7, COMMD2, COX5A, COX5B, CYB5R1, DCUN1D1, DHRS4, DNAJC8, DPM1, EIF4H, ELOB, EMG1, ESD, F11R, FLOT2, GET4, GIPC1, GNPDA1, GOT1, GTF2F1, GTF2F2, H1-4, H1-5, H3-7, HM13, HSDL1, HSDL2, INTS12, IYD, JAGN1, KDSR, KPNA3, KPNA4, LSM4, MAGOH, MAPRE2, MAT2A, MBD3, MBLAC2, MISO1, MRI1, MRPL16, MRPL4, MRPL45, MSRA, MTX3, NCCRP1, NDUFA5, NDUFB5, NHERF1, NIPSNAP2, NME3, NT5C3A, NT5DC2, NTPCR, NUCB2, PAFAH1B3, PCMT1, PECR, PKP3, POLDIP3, PPT1, PRKAR1A, PRMT1, PRSS8, PSMB6, QKI, QPCTL, RAB23, RAB27A, RALB, RPL34, RPP30, RPP38, RPRD1B, RRAS, RTN4, SBDS, SDCBP2, SDF2L1, SDHA, SEC61A1, SERPINB7, SLC25A17, SNX27, SPC24, SPCS3, SPINT1, SSR1, SUCLG1, SUCLG2, THOC6, TIMM29, TIMM50, TIMMDC1, TMED7, TMEM205, TMEM223, TOMM40, TP53RK, TPM1, TREX1, TSLIG2, TWF1, UBL4A, UGT2B17, UQCRFS1, USE1, USP14, VAMP7, XXYLT1
Column: 41419_2024_7142_MOESM2_ESM.docx-4-Supplementary_Table_5_Protein_combined_with_KIF1A_6

Paper: PMC11542072
